Gene lists read by software from the paper's tables and supplementary files (Rummagene). Names were converted to human gene symbols, whatever the organism studied; row order is not kept.

Genes (5): CA12 BGN DDIT4 CITED2 MIF
Column: ijmsv22p3749s1.pdf-1-Unnamed_1

Genes (6): PLAC8 PPARGC1A MT2A PCK1 MT1E NEDD4L
Column: ijmsv22p3749s1.pdf-2-MIF

Genes (6): SLC2A1 TGFBI STC2 SELENBP1 SRPX PPARGC1A
Column: ijmsv22p3749s1.pdf-3-PPARGC1A

Genes (453): SOX9 TENT5C SRPX2 RETNLB RNF43 MSX1 ST6GALNAC6 DHRS11 CFD MS4A12 PLEKHS1 SOSTDC1 MT1G TOMM34 CDC20 GPAT3 LRRC31 RUNDC3B GUCA2B SLC2A1 WNT2 ANPEP CEACAM7 UGDH CXCL2 CST1 PIGR CAPN9 CCDC86 NEU4 CLDN8 ITLN1 BCAS1 SOX4 CES2 S100A9 CA12 IQCF6 CDKN3 PID1 KLF9 GGT6 CD163L1 COMP AHCY NXPE1 SPON1 MYOT ARHGAP44 GPT ABCA8 PLAC9 MS4A8 CLDN23 MELK CEP55 PRDX6 FOSB CLEC3B UGT1A10 SERPINH1 S100A11 SULF1 ENTPD5 GPT2 FUCA1 PUS7 PDCD4 GREM2 SRPX SALL4 NKD2 TESC AXIN2 SCG2 FOXQ1 SELENOP GCG TMT1A MT1A RPL29 LMTK3 IER3 TUBB3 OLFML2B NAAA MET SLC22A23 DPT STC1 SLC4A4 AURKA FOXD2 AGR3 PHGR1 RIPK2 EPSTI1 NAT2 MIF CA1 FOXA1 FGL2 SLC39A5 PLA2G10 CSE1L MMP7 KLF4 PHLPP2 CXCL12 IQGAP2 SCARA5 LGALS4 CHGB SCIN PLCE1 FABP2 HKDC1 IFITM2 CD177 PHLDA1 HEPACAM2 CEACAM1 NIBAN1 SLCO2A1 TRIP13 REG1A BEST2 HSPH1 PKIB TMPRSS2 ENDOD1 SNTB1 RUBCNL MXD1 COL8A1 ETV4 TIMP1 MT1X ECT2 SLC26A3 CELSR3 GLIPR2 MT2A UGT2B7 TSPAN1 KRT20 CPNE8 STC2 SAPCD2 CWH43 CMBL CAVIN2 TUBAL3 ASCL2 STMN2 GHR ARL14 SLC35D3 ALDH1A1 MRGBP ADAMDEC1 HIGD1A MAOA ZZEF1 CCNF COL1A1 UGT2B11 CNN1 S100A8 COL10A1 AKR1B10 HMGCS2 CBX7 CKMT2 CAPN13 MAMDC2 CLDN1 CTSG CDH11 VIPR1 CEL TDP2 SMIM14 FCGBP TPSG1 MMP3 NFE2L3 VSIG2 PLAC8 TCN1 CTSV PAQR8 THBS2 RPP40 TMEM171 PDK4 CTHRC1 ADTRP FNBP1 TP53INP2 VSNL1 CLCA1 TMIGD1 COL5A2 SPP1 RETSAT RPS21 NHERF4 AMPD1 MUC2 WDR72 CXCL8 MSLN ZG16 CA4 CHGA BDKRB2 PAPSS2 KRT80 PCK1 SPARCL1 OLR1 BUB1 KIT EPHX4 ABHD3 SLC16A9 GUCA2A CXCL9 DEFA6 SFTPD PI3 MATN2 MFAP5 PARM1 DEFB1 LIMA1 TRPM6 OTOP2 ANXA3 PABPC1L PTTG1 RBPMS2 MAL ZBTB7C LGALS2 SST FXYD3 RHOU DUSP14 CDC45 CFB TRIB3 ITM2C ITPKA MALL PIGZ SHMT2 APPL2 RPS7 C7 FAM3D MTHFD1L CDH3 AOC1 FHL1 UBD KLRB1 CLIC5 CEMIP SELENBP1 ENC1 FASN LY6G6D VIP GNE FMO5 EDN3 CXCL5 SLC25A23 SGK1 MMP11 MMP1 NR3C2 TSPAN7 KBTBD11 ADH1A HHLA2 IFITM3 UGT2A3 NXPE4 SLC5A6 F13A1 LY6E CLDN2 ADH1B FNDC1 OSR1 TNFRSF17 CA9 SLC25A34 MMP12 GPX3 SI PRPH UGT2B17 PTGER4 GFRA2 CXCL1 MT1E UGT2B10 ANLN ADAMTS1 SLC9A2 SPDEF HOXB8 ACTG2 STAB1 REP15 TGFBI THY1 MYOM1 MT1F AQP8 FABP4 DNASE1L3 CITED2 ABI3BP HILPDA GZMB DKC1 AQP9 CCL20 EPB41L3 SCD TPX2 CDCA5 TMEM253 MYO1A COL4A1 MCOLN2 PLCL2 LEFTY1 AHCYL2 SFRP1 ACACB CENPW MT1M RDH5 PLAU COL1A2 EPHX2 TOP2A DES TCEA3 LCN2 PRAC1 CA2 UBE2C PPM1H PAQR4 BGN BEST4 UBE2T ALKAL2 BMP2 CKB SLC51A COL7A1 JCHAIN BCHE MMP9 MFAP4 GDF15 RERGL PGM5 SMPDL3A CKS2 INSL5 ARID3A GLDN DHRS9 GPA33 SLC26A2 HPGD IL1B S100P CHP2 MYH11 ZNF91 PROM2 CCL8 CYP4F12 HES6 FOXF2 SCGB2A1 CRYAB PYY LEF1 CYP3A5 ETFDH GLTP CLCA4 TNFRSF6B B3GNT6 DENND2A DDIT4 HSD11B2 SCNN1B SERPINE1 IFITM1 GCNT3 BOP1 LYVE1 GTF3A FAP CXCL10 HSD17B2 CAPN5 MEP1A GINS2 SDCBP2 CAMK1G REG1B LRRC19 ECRG4 SEMA6A MT1H TNFRSF12A DPEP1 IL6 TMEM100 SLC7A5 PAFAH1B3 NEDD4L HOXD1 SLC51B SLC17A4 HSPB6 ADH1C TGFBR3 TMEM158 ST6GALNAC1 MYC TACSTD2 PPARGC1A MUC12 SCGN FRZB SULT1B1 SERPINB5 FAM107A CENPN
Column: ijmsv22p3749s2.xlsx-Supplemental_Table_1-Unnamed_1

Genes (1091): KIF15 CASD1 GDPD5 VIPR1 VSIG2 HEPACAM2 SCNN1G S100A11 ADRM1 ZBTB7C SLC35D3 CSF1R DUSP1 GPX3 SLC35A1 GCG CLDN8 CCNA2 COL8A1 SLC26A2 SPARCL1 GLDC PTGER2 HMMR LRRC26 MT1G FABP6 TNFSF10 PTGDS CPVL ABHD3 UGDH RERGL MS4A7 ZZEF1 UBA7 CYBRD1 ECT2 RPN2 MS4A12 RNASE6 ARHGAP44 MST1 LZTS3 TJP3 ASF1B TOP1MT CCL8 CASP5 BGN P2RX4 PDE9A ST6GALNAC1 KIF13B PSMD14 TBC1D10C DDN COL4A1 LITAF POU2AF1 HMGCS2 PLSCR4 S100A9 GPT2 TRPM4 GTF3A PRMT3 CYP51A1 NSDHL RHOU FCRLA THBS2 ARHGAP15 DOCK2 CPA3 CCL14 TNFRSF6B MYOT SLC23A3 ASB9 ACO2 PLCD1 SLCO1B3 CDK12 CENPA PAQR4 PRAC1 CDHR2 EVI2B CD163L1 HIGD1A CHEK1 TRPM6 PCOLCE2 HLA-DPB1 KRT6A GSTA1 C1QC HOXB8 PLCD3 MLXIPL FBLN1 LEFTY1 EIF4E3 MT1M PRC1 FUCA1 APOD SLC9A1 GZMB CMSS1 ATP2A3 HKDC1 TPX2 ADH1A STAB1 BMP5 ITM2C ABCB1 PPAT SACK1D SLC25A34 SNTB1 KLHL6 CA12 RHOD GALK1 CCN5 PLAAT2 RFWD3 HYAL3 ANXA3 MYC SLC39A10 PNPLA7 CD163 ARL14 DDIT4 EVA1A PLPP1 TH PLAC9 ITGAL PRKCB CPNE8 SLCO2A1 COL14A1 CD36 CBX7 SCIN WAS PTGES3 PDX1 PTTG1 PLCG2 METTL26 CLDN2 CDR2L SAGE1 DUOXA2 PRPH PDCD2L TINAG IFITM2 FRMD3 ACAT1 DEFB1 CXCL14 XDH NCKAP1L CLDN23 SULT1B1 DHRS11 SCD SLCO2B1 TKT EMP1 TUBB3 LCP1 GLIPR2 CXCL13 ENTPD8 KCNMB1 PDK4 LPAR1 VPS4B DLGAP5 TMEM132A NEDD4L IL2RB RNASEH2A TXNIP MELK MARCKS PLS3 EDIL3 PDGFRA FJX1 SOX4 TNFRSF12A HBB CD96 PDE4D CBX4 SERPINB5 WDR43 DKC1 SHISA2 SGK1 RDH5 LHFPL7 ANXA9 BEST4 CCL28 MFAP5 REG3A SLC20A1 CDCA8 SPINK4 MAP4K1 CLCA4 CLIP4 ZIC2 MFNG KIF1A UNC93A NHERF4 CEACAM7 CLIC6 MCM10 KRT80 HBA1 TNFRSF13B AGTRAP RHEX PPP1R14D TRAP1 CCL5 CLEC3B SETBP1 NXPE4 VGF CLIC5 TP53INP1 DLL1 LRRC19 INTS8 PUS7 CD69 JPH1 ARHGAP9 CCT3 ZNF593 INSL5 GRP LPXN LRP8 RGS16 CLDN7 PIGU HERPUD1 RGS18 SAMD9 BCAR3 SECISBP2L P2RY8 ACADM PRR11 TCIM TP53INP2 PLEKHS1 LMTK3 DPT SAP30 SPNS2 RNASE1 MYO1A SCNN1B LGALS2 OR2A14 CHGB LAGE3 AQP9 FNBP1 MYH11 VSIR PPP1R16B REG1B CD53 SCNN1A ODAM KIAA0513 NFE2L3 PPM1H NXT1 PDE7B GGT6 PIGR CTSV HLA-DPA1 TLR7 KRTAP13-2 SUGCT BUB1 MSX1 DESI1 ENDOD1 NXPE2 CDK4 CTXN1 SLC16A9 DKK4 SLC4A4 LGR4 TOP2A CLDN1 PPARGC1A COL1A2 RPP40 EXOSC5 CWH43 CCL13 GIMAP8 MCM2 ETHE1 FAM3D EFEMP1 AKR1C3 FCF1 REEP6 SIGLEC10 BYSL KRT24 S100P CCR7 ARID3A TMEM253 SPINK2 GZMK NPHP3 PHYKPL GAL FCER1A GPT SQOR FGFBP1 DSG3 CD8A SLC28A2 PPIL1 GPER1 ANPEP ACTG2 MFAP4 SLC17A4 CD177 SPPL2A FCGBP RASD1 BMP2 NR3C2 THY1 PHLPP2 MUC12 CDKN2B NOP56 SUCLG2 PLPP3 ERN2 IRX2 PAM16 CHMP1B BEST2 BASP1 SLIT3 TBC1D16 CNNM4 ZFP3 KRT17 MTM1 TRANK1 CHPF SP5 PGM5 FFAR4 ECRG4 CDCA3 EPHA1 TPSAB1 FOXD2 FOXM1 SRGN ME1 NOP14 CLC RPP25 PIM2 MYOM3 LY6E HEATR1 PLD1 EFHD1 PCK1 PKIB NEU4 MCTS1 DENND5B RRS1 SLC2A1 SELENOP GGCT CD209 ATP8B4 BMP7 MGP TYRO3 MAD2L2 SIDT1 SLC1A5 CD48 PTPRCAP CKAP2L CCDC86 SCGB2A1 TRAF3IP3 ABCG2 DHDH SDHA ENC1 SLC7A5 HBA2 NKX2-3 RPS21 REP15 ACADS CD38 ULBP2 AMPD1 SGCE PHLDA1 ANKRD12 SLC4A11 C7 SLC38A5 PSPH CDKN3 DENND2A EHHADH TEX30 CD27 RNF14 VWA5A AZGP1 GINS2 LIMA1 NAT2 STIP1 KIT TMEM37 CCNF C1QB MEF2D AKR1B10 FOXA1 ID3 PDCD4 MYOM1 EDN3 ASAP3 HHLA2 NME1 PHGR1 KLK1 TTLL6 TMIGD1 IL18R1 SI SLC44A4 PROX1 TRIP13 PLAC8 AUNIP RAVER2 LRP11 HSD3B2 RGS1 JAM2 SST MLPH EIF3B FAP ANTXR2 TSLIG3A NPY GLDN F13A1 PDRG1 ATOSA MALL NELFCD PLEKHB1 AURKB PLAU TACSTD2 HLA-DQA1 FOLR2 PID1 SLC51B ZMIZ1 SEMA6A MRGBP PAK1IP1 CA2 PCP4 LILRB5 ZMYND19 KRT20 KIF20A DCAF13 SVEP1 CD2 TYROBP GPAT3 CCND1 PAFAH1B3 GUCA2A MCM4 ACACB HSD11B2 DUSP14 DDX27 VSNL1 SLC35A5 SLC26A3 RPS7 ATOH1 MAOA SELENBP1 PCDH17 MIER3 GSTM3 HILPDA MMP3 KLF4 HCLS1 S100A3 NKD1 MACROD1 TENT5A PJA2 DOCK10 HPGD BEX4 ELOVL5 NIBAN1 WDR72 FCMR PHGDH TENT5C RNASEH2B COL5A2 ADAMDEC1 DNTTIP1 TMEM54 HADHB TMPRSS2 SLC7A1 SLC5A6 ANLN AGT MT2A SFRP1 FXYD3 TUBAL3 TPSB2 SOSTDC1 TRAK2 SFTA2 OTOP2 TMEM236 FAM241B CD14 SAPCD2 FAM107A MND1 CA7 ATAD2 ZG16 MT1H CCL19 ASPM PLCE1 DSCC1 ARHGEF6 SLC51A LYVE1 CEACAM1 FDCSP DCN ERP27 HOXD1 IL7R LY96 RAC2 GFRA2 TKTL1 GIMAP4 ADAMTS1 KLHL35 RASD2 ACVRL1 IFITM1 CMBL MEP1A KLF9 NANOS3 KIF4A CD79B BCAS1 ISX KIFC1 NOLC1 KCTD9 GPD1L PPBP AHCYL2 PLAT AHCY SLC22A23 PLS1 NTHL1 CDCA5 ALDH1A1 ITGB7 A1CF ASCL2 NDN RIPK2 TEX11 COMP SDCBP2 ASPG TSPAN7 LGALS4 TMC4 PNO1 HLA-DMA SLC46A3 AGR3 F12 MTHFD1L TFAP4 TRMT112 CXCL12 PDGFD BTK SMIM32 CITED4 ITM2A SACK1E TMEM140 CITED2 DHDDS BACE2 PKP2 PRR5L HJURP MAL MET TEAD4 AMT DPEP1 BTBD16 UST SRM SHMT2 SULF1 CD7 TCEA3 UGT2A3 ETV4 GRINA SERPINH1 SFRP2 PARM1 FGL2 NKD2 AGMAT CYP2W1 SETSIP ENPP3 CCN1 F2RL1 TACC3 MSLN ITPKA SATB2 RPL10L AURKA NAAA CPQ SLC9A9 LYPD8 CES2 UBE2J1 CSE1L TMEM100 PERP ADHFE1 COL7A1 APOBR DNASE1L3 NOC3L PTGDR CLCA1 CYGB MS4A2 PI16 SLC27A5 MEF2C SCGN TGFBI RAD54L P2RX1 PLA2G2A CTPS1 DIAPH3 LRRC31 ANKRD20A1 DBNDD1 ENPP2 ADTRP SYTL4 PELI2 DHCR7 SLC36A1 PAPSS2 CAPN13 ATP6V0D1 MMP1 GFI1 SPON1 DDIAS BOP1 CEP55 SQLE PTRH1 CKAP2 CDC20 STMN2 FGF9 MYO1D PAFAH1B1 CHTF18 AQP8 FASN GNG12 NDRG2 ACAA2 FHL1 NOS3 HES6 IFITM3 ALDH1B1 ABCA8 PTGER4 RECQL4 ELANE ITGA2 HDC CILP MATN2 DNAAF11 DGLUCY PRDX6 CD19 LYAR PAQR8 GALNT6 CXCL2 ACKR1 IGSF9 MMRN1 SPP1 SLC17A1 FABP4 SCG2 PDLIM3 ABI3BP RGMA MT1X SERPINE2 NUSAP1 ZC3H12C CCT6A MCOLN2 TPSG1 MMP28 TCF21 TMEM171 SMPDL3A LMNB2 SLC9A2 SLC22A5 TNFRSF17 REG1A ITPRID2 GSTM2 UBE2C SPC24 GNG4 TESC SPIN4 MXD1 KLRB1 EEF1AKMT1 YAP1 IMPA2 ISG20 TRIM22 LXN C2 CBX5 ENTREP1 COL4A5 UGT2B7 CAPN9 CFD MYEOV PODXL2 CAPN5 FRZB CD79A IQCF6 GRAMD2B GNG7 IL18RAP COL17A1 ETFDH HLA-DOB SSBP2 MS4A6A THEM6 FADS1 COL1A1 DPEP2 MIF CA9 PPP1R14B SOWAHA CA4 CA1 SH2B3 MMP11 EPOP CST1 SCARA5 IFT56 HLA-DMB TMEM131 HLA-DRA CHP2 SPDEF TM4SF4 NPM3 RUNDC3B CHAF1B PLA2G10 SLC39A5 VILL CENPW LY86 OSR1 SFTPD LDHD TGIF2 FOXF2 WSCD1 CYP26B1 CEL SUV39H1 COLEC12 MS4A8 ALDOB SPIB CDC50B TUBA4A UGT1A10 ITPR1 RGL1 CLECL1 PACSIN3 RAP1GAP KIF2C BRPF3 HLA-DOA PYY IGF2BP3 TRIB3 CDK1 NMU NAA10 GUCA2B CYTH4 CD247 CENPF KBTBD11 CCL21 RCSD1 AOC1 CAMK1G FOXC1 CENPN CFH EPHX2 TTYH3 NEO1 SKA3 MT1E GOLT1A TCN1 PIGZ FABP2 TTK CDT1 LY6G6D DDX60 TSPAN1 UBD DHRS9 ADH1B HSPH1 MT1F CXCL1 CHGA TMEM158 VPREB3 OLR1 EVL SLC30A10 BHLHE41 PCSK9 JAML RBPMS2 APBB1IP PGM1 SMIM14 UBE2T UTP4 MZB1 CAVIN2 PVRIG HSPB6 CCNB1 GPA33 BDKRB2 UTP14A CRISPLD2 CTSG FANCI MOB3B BORA GIMAP5 NXPE1 TEDC2 BMP6 SOX9 SALL4 BRINP3 GLTP TOMM34 FMO5 SPINK5 LAX1 NUTF2 PSAT1 FAM107B HRCT1 GHR CDH3 EPB41L3 BIRC5 FOXQ1 SLAMF1 GDF15 VCAN VIP BRIX1 ALKAL2 JCHAIN TIMP1 RRP12 FRMD1 B3GNT6 CRYAB COL10A1 SRPX2 CXCL8 CPT2 SPOCK2 CEMIP CCL23 SLC52A2 PA2G4 MPC1 CD52 GNG2 IGFBP6 GPSM2 FAM90A10 ST3GAL4 CNTN3 CYP4F12 AGO2 IL10RA CHAD PTPRH NT5DC2 GCNT3 ECHDC2 NR5A2 EVPL UGT1A8 RIPPLY3 CLDN5 CYP2S1 CDC45 DSC2 CKB EPHX4 MT1A STOX2 PRR7 CKS2 MAMDC2 TST MMP7 STIL GPNMB ADORA3 RNF43 CD160 DCUN1D5 PTMA SRPX SOX10 HCST ITLN1 GREM2 IQCN FMO4 RETSAT EPHB1 ADH1C PROM2 SULT1A2 TMEM74B ITK SLC35A3 EPAS1 VAMP2 ST6GALNAC6 CKMT2 METTL27 MUC2 HSD17B2 SLCO4A1 IFI6 CD74 PYROXD2 NR1H4 DEFA6 CTHRC1 GZMA GALNT12 APPL2 STC2 PLCL2 NSG1 ABCD3 ZSCAN18 CHST15 IQGAP2 CELSR3 KLK6 MRPS17 TLCD1 NEK2 PLEKHG4 NCAPG TCFL5
Column: ijmsv22p3749s3.xlsx-Sheet1-Unnamed_1

Paper: PMC12434828
